Paper: PMC12680767
Gene lists read by software from the paper's tables and supplementary files (Rummagene). Names were converted to human gene symbols, whatever the organism studied; row order is not kept.

Column: 41467_2025_65894_MOESM1_ESM.pdf-8-Marker
Genes (19): ACKR3 CCR1 CCR3 CCR4 CD14 CD19 CD274 CD40LG CEACAM8 CXCR1 CXCR4 ITGA6 ITGB3 P2RY12 PTPRC SELP TLR4 TLR7 TLR9

Column: 41467_2025_65894_MOESM1_ESM.pdf-12-Gene; 41467_2025_65894_MOESM1_ESM.pdf-13-Gene
Genes (8): CD40LG FCGR2A FCGR2B FCGR2C LRRC32 P2RY12 TLR2 TLR4

Column: 41467_2025_65894_MOESM1_ESM.pdf-14-Gene
Genes (22): APCS APOE CLINT1 FRYL GYG1 KPNB1 NEK7 PAAF1 PDLIM5 PDLIM7 PITPNM2 PRKAR2B PTPN12 RBPMS2 ROCK1 RPN2 SERBP1 SLC44A1 STK24 STOM TUFM VPS54

Column: 41467_2025_65894_MOESM1_ESM.pdf-15-P06727
Genes (24): AIMP2 AP1B1 AP3M1 CD2AP COPB1 DIS3L2 DNAJC11 DNM2 ECM1 FAM120A GYG1 IRAK3 ISYNA1 LUM MESD ORM1 PRKAR2B RNF214 SDC4 SLC25A5 SLC25A6 TFPI VPS52 WDR11
